Paper: PMC6947924
Source: Rummagene, which extracts columns of genes from supplementary tables. Genes are given as human symbols even where the study used another organism, and not in the table's order.

Column: v1.xml-Table_1-Gene
Genes (46): ADRA1B, ADRA2C, ADRB1, ADRB2, ASTN2, BCHE, BDNF, CALY, CDH13, CHRNA3, CHRNA4, CHRNA7, CNTF, CPLX2, DBH, DDC, DIRAS2, DRD3, DRD5, FADS2, FTO, GDNF, GPRC5B, GRIN2A, GRM5, GRM7, HES1, HTR1A, HTR1B, HTR1E, HTR2A, HTR2C, HTR3A, HTR3B, MAOB, PNMT, PRKG1, SLC1A3, SPOCK3, STX1A, SYP, SYT1, TCERG1L, TH, TPH1, VAMP2

Column: v1.xml-Table_2-Gene
Genes (22): ADGRL3, ADRA2A, BCHE, BDNF, CHRNA4, CHRNA7, COMT, DBH, DRD1, DRD2, DRD3, DRD4, DRD5, GRM5, HTR1B, MAOA, MAOB, NOS1, SNAP25, SYP, TH, TPH2
